Paper: PMC9296940 (part 3 of 4)
Gene lists read by software from the paper's tables and supplementary files (Rummagene). Names were converted to human gene symbols, whatever the organism studied; row order is not kept.

Column: crt-2021-854_S11_Table.xlsx-S11_Table-Unnamed_22
Caption: focal regions involved previously reported, as well as some novel, genes altered in BC (S8–**S11 Table**)
Genes (498): AAAS, ABCC9, ABCD2, ACKR5, ACVR1B, ACVRL1, ADAMTS20, ADCY6, AEBP2, AGAP2, ALG10, ALG10B, AMHR2, AMIGO2, AMN1, ANKRD33, ANKRD52, ANO6, ANP32D, APOF, APOLD1, AQP2, AQP5, AQP6, ARF3, ARHGAP9, ARHGDIB, ARHGEF25, ARID2, ART4, ASB8, ASIC1, ATF1, ATF7, ATF7IP, ATG101, ATP23, ATP5F1B, ATP5MC2, ATXN7L3B, AVIL, AVPR1A, B4GALNT1, BAZ2A, BBS10, BCAT1, BCDIN3D, BCL2L14, BEST3, BHLHE41, BICD1, BIN2, BLOC1S1, BMAL2, BORCS5, C12orf56, C12orf60, C12orf71, C1QL4, C2CD5, CACNB3, CALCOCO1, CAND1, CAPRIN2, CAPS2, CAPZA3, CBX5, CCDC184, CCDC91, CCNT1, CCT2, CD63, CDK2, CDK4, CDKN1B, CELA1, CERS5, CMAS, CNOT2, CNPY2, CNTN1, COL2A1, COPZ1, COQ10A, COX14, COXFA4L2, CPM, CPNE8, CPSF6, CREBL2, CS, CSAD, CSRNP2, CSRP2, CTDSP2, CYP27B1, DAZAP2, DBX2, DCD, DCTN2, DDIT3, DDN, DDX11, DDX23, DDX47, DENND5B, DERA, DGKA, DHH, DIP2B, DNAI7, DNAJC14, DNAJC22, DNM1L, DPY19L2, DRC2, DTX3, DUSP16, DYRK2, EEF1AKMT3, EIF4B, EMP1, ENDOU, EPS8, ERBB3, ERGIC2, ERP27, ESPL1, ESYT1, ETFBKMT, ETFRF1, ETNK1, ETV6, FAABTP, FAIM2, FAM186A, FAM186B, FAM234B, FAR2, FGD4, FGFR1OP2, FIGNL2, FKBP11, FMNL3, FRS2, GALNT6, GDF11, GLI1, GLIPR1, GLIPR1L1, GLIPR1L2, GLS2, GNS, GOLT1B, GPD1, GPR19, GPR84, GPRC5A, GPRC5D, GRIN2B, GRIP1, GSG1, GTSF1, GUCY2C, GXYLT1, GYS2, H1-7, H2AJ, H3-5, H4C16, HDAC7, HEBP1, HELB, HIGD1C, HMGA2, HNRNPA1, HOXC10, HOXC11, HOXC12, HOXC13, HOXC4, HOXC5, HOXC6, HOXC8, HOXC9, HSD17B6, IAPP, IFNG, IGFBP6, IKZF4, IL22, IL23A, IL26, INHBC, INHBE, INTS13, IPO8, IRAG2, IRAK3, IRAK4, ITGA5, ITGA7, ITGB7, ITPR2, KANSL2, KCNC2, KCNH3, KCNJ8, KCNMB4, KICS2, KIF21A, KIF5A, KLHL42, KRAS, KRR1, KRT1, KRT18, KRT2, KRT3, KRT4, KRT5, KRT6A, KRT6B, KRT6C, KRT7, KRT71, KRT72, KRT73, KRT74, KRT75, KRT76, KRT77, KRT78, KRT79, KRT8, KRT80, KRT81, KRT82, KRT83, KRT84, KRT85, KRT86, LACRT, LALBA, LARP4, LDHB, LEMD3, LETMD1, LGR5, LIMA1, LLPH, LMBR1L, LMNTD1, LMO3, LRIG3, LRP1, LRP6, LRRC10, LRRK2, LYLDT1, LYZ, MANSC1, MANSC4, MAP3K12, MBD6, MCRS1, MDM2, MED21, METTL1, MGP, MGST1, MIP, MMP19, MON2, MRPS35, MSRB3, MUCL1, MYG1, MYL6, MYL6B, MYO1A, NAB2, NABP2, NACA, NAP1L1, NCKAP1L, NCKAP5L, NELL2, NEMP1, NEUROD4, NFE2, NPFF, NR4A1, NUP107, NXPH4, OR10A7, OR10AD1, OR10P1, OR6C1, OR6C2, OR6C3, OR6C4, OR6C6, OR6C65, OR6C68, OR6C70, OR6C74, OR6C75, OR6C76, OR8S1, OR9K2, ORMDL2, OS9, OSBPL8, OVCH1, PA2G4, PAN2, PCBP2, PCED1B, PDE1B, PDE3A, PDE6H, PDZRN4, PFDN5, PFKM, PHLDA1, PIK3C2G, PIP4K2C, PKP2, PLBD1, PLCZ1, PLEKHA5, PMEL, POU6F1, PPFIBP1, PPHLN1, PPM1H, PPP1R1A, PRB1, PRB2, PRB3, PRB4, PRH1, PRH2, PRICKLE1, PRIM1, PRKAG1, PRPF40B, PRPH, PRR13, PRR4, PTGES3, PTHLH, PTPRB, PTPRO, PTPRR, PUS7L, PYM1, PYROXD1, R3HDM2, RAB21, RAB3IP, RAB5B, RACGAP1, RAP1B, RAPGEF3, RARG, RASSF3, RASSF8, RBMS2, RDH16, RDH5, RECQL, REDIC1, REP15, RERG, RERGL, RESF1, RHEBL1, RND1, RNF41, RPAP3, RPL41, RPS26, RXYLT1, SARNP, SAXO6, SCAF11, SCN8A, SDR9C7, SENP1, SHMT2, SINHCAF, SLC11A2, SLC15A5, SLC16A7, SLC2A13, SLC35E3, SLC38A1, SLC38A2, SLC38A4, SLC39A5, SLC48A1, SLC4A8, SLC61A1, SLCO1A2, SLCO1B1, SLCO1B3, SLCO1C1, SMAGP, SMARCC2, SMARCD1, SMCO2, SMCO3, SMUG1, SOAT2, SOX5, SP1, SP7, SPATS2, SPRYD3, SPRYD4, SPX, SRGAP1, SSPN, ST8SIA1, STAC3, STAT2, STAT6, STK38L, STRAP, SUOX, SYT10, TAC3, TAFA2, TAMALIN, TARBP2, TAS2R10, TAS2R13, TAS2R14, TAS2R19, TAS2R20, TAS2R30, TAS2R31, TAS2R42, TAS2R43, TAS2R46, TAS2R50, TAS2R7, TAS2R8, TAS2R9, TBC1D15, TBC1D30, TBK1, TESPA1, TFCP2, THAP2, TIMELESS, TM7SF3, TMBIM4, TMBIM6, TMEM106C, TMEM117, TMPRSS12, TMT1A, TMT1B, TMTC1, TNS2, TPH2, TRHDE, TROAP, TSFM, TSPAN11, TSPAN31, TSPAN8, TUBA1A, TUBA1B, TUBA1C, TWF1, USP15, VDR, WBP11, WIF1, WNT1, WNT10B, XPOT, YAF2, YARS2, YBX3, YEATS4, ZBTB39, ZC3H10, ZCRB1, ZDHHC17, ZFC3H1, ZNF385A, ZNF641, ZNF740

Column: crt-2021-854_S11_Table.xlsx-S11_Table-Unnamed_26
Caption: focal regions involved previously reported, as well as some novel, genes altered in BC (S8–**S11 Table**)
Genes (701): AARS1, ABAT, ABCA3, ABCC1, ABCC11, ABCC12, ABCC6, ACD, ACSF3, ACSM1, ACSM2A, ACSM2B, ACSM3, ACSM5, ADAD2, ADAMTS18, ADAT1, ADCY7, ADCY9, ADGRG1, ADGRG3, ADGRG5, AGRP, AHSP, AKTIP, ALDOA, ALG1, AMDHD2, AMFR, ANKRD11, ANKS3, ANKS4B, AP1G1, APOBR, APRT, AQP8, ARHGAP17, ARL2BP, ARL6IP1, ARMC5, ASPHD1, ATF7IP2, ATMIN, ATP2A1, ATP2C2, ATP6V0C, ATP6V0D1, ATXN1L, ATXN2L, B3GNT9, BANP, BBS2, BCAR1, BCKDK, BCL7C, BCO1, BEAN1, BFAR, BICDL2, BMERB1, BOLA2, BOLA2B, BRD7, BRICD5, C16orf46, C16orf54, C16orf78, C16orf82, C16orf86, C16orf89, C16orf90, C16orf95, C16orf96, CA5A, CA7, CACNG3, CALB2, CAPNS2, CARHSP1, CARMIL2, CASKIN1, CBFA2T3, CBFB, CBLN1, CCDC102A, CCL17, CCL22, CCNF, CCP110, CD19, CD2BP2, CDH1, CDH11, CDH13, CDH15, CDH16, CDH3, CDH5, CDH8, CDIP1, CDIPT, CDK10, CDR2, CDT1, CDYL2, CEMP1, CENPN, CENPT, CEP20, CES1, CES2, CES3, CES4A, CES5A, CETP, CFAP119, CFAP20, CFAP263, CFDP1, CHD9, CHMP1A, CHP2, CHST4, CHST5, CHST6, CHTF8, CIAO2B, CIAPIN1, CIBAR2, CIITA, CKLF, CKLF-CMTM1, CLDN6, CLDN9, CLEC16A, CLEC18A, CLEC18B, CLEC18C, CLEC3A, CLMB, CLN3, CMC2, CMIP, CMTM1, CMTM2, CMTM3, CMTM4, CMTR2, CNEP1R1, CNGB1, CNOT1, CNTNAP4, COG4, COG7, COG8, COQ7, COQ9, CORO1A, CORO7, CORO7-PAM16, COTL1, COX4I1, COX6A2, CPNE2, CPNE7, CPPED1, CREBBP, CRISPLD2, CRYM, CSNK2A2, CTCF, CTF1, CTRB1, CTRB2, CTRL, CTU2, CX3CL1, CYB5B, CYBA, CYLD, DBNDD1, DCTN5, DCTPP1, DCUN1D3, DDX19A, DDX19B, DDX28, DEF8, DEXI, DHODH, DHX38, DNAAF1, DNAAF8, DNAH3, DNAJA2, DNAJA3, DNASE1, DNASE1L2, DOC2A, DOK4, DPEP1, DPEP2, DPEP3, DRC4, DRC7, DUS2, DYNC1LI2, DYNLRB2, E2F4, E4F1, EARS2, ECI1, EDC4, EEF2K, EEF2KMT, EIF3C, EIF3CL, ELMO3, ELOB, EMC8, EMP2, ENKD1, ERCC4, ERI2, ERN2, ESRP2, EXOC3L1, EXOSC6, FA2H, FAHD1, FANCA, FBRS, FBXL19, FBXL8, FBXO31, FCSK, FHOD1, FIMP1, FLYWCH1, FLYWCH2, FOXC2, FOXF1, FOXL1, FTO, FUS, GABARAPL2, GALNS, GAN, GCSH, GDE1, GDPD3, GFER, GFOD2, GGA2, GINS2, GINS3, GLG1, GLIS2, GLYR1, GNAO1, GOT2, GP2, GPR139, GPRC5B, GPT2, GREP1, GRIN2A, GSE1, GSG1L, GSPT1, GTF3C1, HAPSTR1, HAS3, HCFC1R1, HDIP1, HEATR3, HERPUD1, HIRIP3, HMOX2, HP, HPR, HS3ST2, HS3ST4, HS3ST6, HSBP1, HSD11B2, HSD17B2, HSD3B7, HSDL1, HSF4, HYDIN, IFT38, IGSF6, IL17C, IL21R, IL27, IL32, IL34, IL4R, INO80E, IQCK, IRF8, IRX3, IRX5, IRX6, IST1, ITFG1, ITGAD, ITGAL, ITGAM, ITGAX, ITPRIPL2, JPH3, KARS1, KAT8, KATNB1, KATNIP, KCNG4, KCTD13, KCTD19, KCTD5, KDM8, KIAA0513, KIF22, KIFC3, KLHDC4, KLHL36, KNOP1, KRABD5, KREMEN2, LAT, LCAT, LCMT1, LDAF1, LDHD, LITAF, LONP2, LPCAT2, LRRC36, LYRM1, MAF, MAP1LC3B, MAPK3, MARF1, MARVELD3, MATCAP1, MAZ, MBTPS1, MC1R, MEAK7, MEFV, MEIOB, METTL22, METTL9, MGRN1, MLKL, MLST8, MLYCD, MMP15, MMP2, MMP25, MON1B, MOSMO, MPHOSPH6, MPV17L, MRTFB, MSRB1, MT1A, MT1B, MT1E, MT1F, MT1G, MT1H, MT1M, MT1X, MT2A, MT3, MT4, MTHFSD, MTSS2, MVD, MVP, MYH11, MYL11, MYLK3, N4BP1, NAA60, NAE1, NAGPA, NDE1, NDRG4, NDUFAB1, NDUFB10, NECAB2, NETO2, NFAT5, NFATC2IP, NFATC3, NHERF2, NIP7, NKD1, NLRC3, NLRC5, NMRAL1, NOB1, NOD2, NOL3, NOMO1, NOMO2, NOMO3, NOXO1, NPIPB3, NPW, NQO1, NRN1L, NSMCE1, NTAN1, NTHL1, NTN3, NUBP1, NUDT16L1, NUDT21, NUDT7, NUP93, NUPR1, NUTF2, OGFOD1, OR1F1, OR2C1, ORAI3, ORC6, OSGIN1, OTOA, PABPN1L, PAGR1, PALB2, PAM16, PAQR4, PARD6A, PARN, PDF, PDILT, PDP2, PDPK1, PDPR, PDXDC1, PDZD9, PGP, PHAF1, PHKB, PHKG2, PHLPP2, PIEZO1, PKD1, PKD1L2, PKD1L3, PKMYT1, PLA2G10, PLA2G15, PLCG2, PLEKHG4, PLK1, PLLP, PMFBP1, PMM2, POLR2C, POLR3E, PPL, PPP4C, PRDM7, PRKCB, PRM1, PRM2, PRM3, PRMT7, PRR14, PRRT2, PRSS21, PRSS22, PRSS27, PRSS33, PRSS36, PRSS41, PRSS53, PRSS54, PRSS8, PSKH1, PSMB10, PSMD7, PSME3IP1, PYCARD, PYDC1, QPRT, RAB26, RABEP2, RANBP10, RBBP6, RBFOX1, RBL2, RFWD3, RIPOR1, RMI2, RNF151, RNF166, RNF40, RNPS1, ROGDI, RPGRIP1L, RPL13, RPL3L, RPS15A, RPS2, RRAD, RRN3, RSL1D1, RSPRY1, RUSF1, SALL1, SBK1, SCNN1B, SCNN1G, SDR42E1, SEC14L5, SEPHS2, SETD1A, SETD6, SEZ6L2, SF3B3, SGF29, SH2B1, SHCBP1, SHISA9, SIAH1, SLC12A3, SLC12A4, SLC22A31, SLC38A7, SLC38A8, SLC5A11, SLC5A2, SLC6A2, SLC7A5, SLC7A6, SLC7A6OS, SLC9A5, SLX1A, SLX1B, SLX4, SMG1, SMPD3, SNAI3, SNN, SNTB2, SNX20, SNX29, SOCS1, SPATA2L, SPATA33, SPG7, SPIRE2, SPMIP8, SPN, SPNS1, SRCAP, SRL, SRRM2, ST3GAL2, STX1B, STX4, SULT1A1, SULT1A2, SULT1A3, SULT1A4, SYCE1L, SYNGR3, SYT17, TAF1C, TANGO6, TAOK2, TAT, TBC1D10B, TBC1D24, TBL3, TBX6, TCF25, TEDC2, TEKT5, TENT4B, TERB1, TERF2, TERF2IP, TFAP4, TGFB1I1, THAP11, THOC6, THUMPD1, TIGD7, TK2, TLCD3B, TMC5, TMC7, TMED6, TMEM114, TMEM170A, TMEM186, TMEM208, TMEM219, TMEM231, TNFRSF12A, TNFRSF17, TNP2, TNRC6A, TOX3, TP53TG3, TP53TG3B, TP53TG3C, TPPP3, TRADD, TRAF7, TRAP1, TRAPPC2L, TRIM72, TSC2, TSNAXIP1, TUBB3, TUFM, TVP23A, TXNDC11, TXNL4B, UBALD1, UBFD1, UBN1, UMOD, UQCRC2, USB1, USP10, USP31, USP7, UTP4, VAC14, VASN, VAT1L, VKORC1, VPS35, VPS35L, VPS4A, VPS9D1, VWA3A, WDR59, WFDC1, WWOX, WWP2, XPO6, XYLT1, YPEL3, ZC3H18, ZC3H7A, ZCCHC14, ZDHHC1, ZDHHC7, ZFHX3, ZFP1, ZFP90, ZFPM1, ZG16, ZG16B, ZKSCAN2, ZNF174, ZNF19, ZNF200, ZNF205, ZNF213, ZNF23, ZNF263, ZNF267, ZNF276, ZNF319, ZNF423, ZNF469, ZNF48, ZNF500, ZNF597, ZNF598, ZNF629, ZNF646, ZNF668, ZNF688, ZNF689, ZNF747, ZNF75A, ZNF764, ZNF768, ZNF771, ZNF778, ZNF785, ZNF821, ZNF843, ZNRF1, ZP2, ZSCAN10, ZSCAN32

Column: crt-2021-854_S11_Table.xlsx-S11_Table-Unnamed_28
Caption: focal regions involved previously reported, as well as some novel, genes altered in BC (S8–**S11 Table**)
Genes (582): ABCD4, ABHD12B, ABHD4, ACIN1, ACOT1, ACOT2, ACOT4, ACOT6, ACTN1, ACTR10, ACYP1, ADAM20, ADAM21, ADCK1, ADCY4, ADSS1, AHNAK2, AHSA1, AJUBA, AK7, AKAP5, AKAP6, AKT1, ALDH6A1, ALKBH1, AMN, ANG, ANGEL1, ANKRD9, AP1G2, AP4S1, AP5M1, APEX1, AREL1, ARF6, ARG2, ARHGAP5, ARHGEF40, ARID4A, ARMH4, ASB2, ASPG, ATG14, ATG2B, ATL1, ATP5MJ, ATP6V1D, ATXN3, BAG5, BATF, BAZ1A, BBOF1, BCL11B, BCL2L2, BCL2L2-PABPN1, BDKRB1, BDKRB2, BEGAIN, BMP4, BRF1, BRMS1L, BTBD6, BTBD7, C14orf119, C14orf132, C14orf180, C14orf39, C14orf93, CALM1, CARMIL3, CATSPERB, CBLN3, CCDC175, CCDC177, CCDC196, CCDC197, CCDC198, CCDC85C, CCDC88C, CCNB1IP1, CCNK, CDC42BPB, CDC50B, CDCA4, CDH24, CDKL1, CDKN3, CEBPE, CEP128, CEP170B, CFL2, CGRRF1, CHD8, CHGA, CHMP4A, CHURC1, CHURC1-FNTB, CIDEB, CINP, CIPC, CKB, CLBA1, CLEC14A, CLMN, CMA1, CMTM5, CNIH1, COA8, COCH, COQ6, COX16, COX8C, CPNE6, CPSF2, CRIP1, CRIP2, CTSG, CYP46A1, DAAM1, DACT1, DAD1, DCAF11, DCAF4, DCAF5, DDHD1, DDX24, DEGS2, DGLUCY, DHRS1, DHRS2, DHRS4, DHRS4L2, DHRS7, DICER1, DIO2, DIO3, DLGAP5, DLK1, DLST, DMAC2L, DNAAF2, DNAL1, DORIP1, DPF3, DTD2, DYNC1H1, EAPP, EDDM3A, EDDM3B, EFCAB11, EFS, EGLN3, EIF2B2, EIF2S1, EIF5, EMC9, EML1, EML5, ENTPD5, ERG28, ERH, ERO1A, ESR2, ESRRB, EVL, EXD2, EXOC3L4, EXOC5, FAM161B, FAM177A1, FAM181A, FANCM, FBLN5, FBXO33, FBXO34, FCF1, FERMT2, FITM1, FKBP3, FLRT2, FLVCR2, FNTB, FOS, FOXA1, FOXG1, FOXN3, FRMD6, FSCB, FUT8, G2E3, GALC, GALNT16, GARIN2, GCH1, GEMIN2, GLRX5, GMFB, GMPR2, GNG2, GNPNAT1, GOLGA5, GON7, GPATCH2L, GPHB5, GPHN, GPR132, GPR135, GPR137C, GPR33, GPR65, GPR68, GPX2, GSC, GSKIP, GSTZ1, GTF2A1, GZMB, GZMH, HAUS4, HEATR4, HEATR5A, HECTD1, HHIPL1, HIF1A, HNRNPC, HOMEZ, HSP90AA1, HSPA2, IFI27, IFI27L1, IFI27L2, IFT43, IL25, INF2, INSM2, IPO4, IRF2BPL, IRF9, ISCA2, ISM2, ITPK1, JAG2, JDP2, JKAMP, JPH4, KCNH5, KCNK10, KCNK13, KHNYN, KIAA0586, KIF26A, KLC1, KLHDC1, KLHDC2, KLHL28, KLHL33, KTN1, L2HGDH, L3HYPDH, LGALS3, LGMN, LIN52, LRFN5, LRP10, LRR1, LRRC74A, LTB4R, LTB4R2, LTBP2, LYSET, MAP3K9, MAP4K5, MAPK1IP1L, MARK3, MAX, MBIP, MDGA2, MDP1, MED6, METTL17, METTL3, MGAT2, MIA2, MIDEAS, MIPOL1, MIS18BP1, MLH3, MMP14, MNAT1, MOAP1, MOK, MRPL52, MTA1, MTHFD1, MYH6, MYH7, NAA30, NDRG2, NDUFB1, NEDD8, NEDD8-MDP1, NEK9, NEMF, NFATC4, NFKBIA, NGB, NGDN, NID2, NIN, NKX2-1, NKX2-8, NOP9, NOVA1, NOXRED1, NPAS3, NPC2, NRDE2, NRL, NRXN3, NUBPL, NUDT14, NUMB, NYNRIN, OR10G2, OR10G3, OR11G2, OR11H12, OR11H2, OR11H4, OR11H6, OR4E2, OR4K1, OR4K13, OR4K14, OR4K15, OR4K17, OR4K2, OR4K5, OR4L1, OR4M1, OR4N2, OR4N5, OR4Q3, OR5AU1, OR6S1, OSGEP, OTUB2, OTX2, OXA1L, PABPN1, PACS2, PALS1, PAPLN, PAPOLA, PARP2, PAX9, PCK2, PCNX1, PCNX4, PELI2, PGF, PIGH, PIP4P1, PLD4, PLEK2, PLEKHD1, PLEKHG3, PLEKHH1, PNMA1, PNN, PNP, POLE2, POMT2, POTEG, POTEM, PPM1A, PPP1R13B, PPP1R36, PPP1R3E, PPP2R3C, PPP2R5C, PPP2R5E, PPP4R3A, PPP4R4, PRIMA1, PRKCH, PRKD1, PRMT5, PRORP, PROX2, PRPF39, PSEN1, PSMA3, PSMA6, PSMB11, PSMB5, PSMC1, PSMC6, PSME1, PSME2, PTGDR, PTGER2, PTGR2, PTPN21, PYGL, RAB15, RAB2B, RABGGTA, RAD51B, RALGAPA1, RBM23, RBM25, RCOR1, RDH11, RDH12, REC8, REM2, RGS6, RHOJ, RIN3, RIOX1, RIPK3, RNASE1, RNASE10, RNASE11, RNASE12, RNASE13, RNASE2, RNASE3, RNASE4, RNASE6, RNASE7, RNASE8, RNASE9, RNF31, RPGRIP1, RPL10L, RPL36AL, RPS29, RPS6KA5, RPS6KL1, RTL1, RTN1, RTRAF, SALL2, SAMD15, SAMD4A, SAV1, SCFD1, SDR39U1, SEC23A, SEL1L, SERPINA1, SERPINA10, SERPINA11, SERPINA12, SERPINA3, SERPINA4, SERPINA5, SERPINA6, SERPINA9, SETD3, SGPP1, SIPA1L1, SIVA1, SIX1, SIX4, SIX6, SLC10A1, SLC22A17, SLC24A4, SLC25A21, SLC25A29, SLC25A47, SLC35F4, SLC38A6, SLC39A2, SLC39A9, SLC7A7, SLC7A8, SLC8A3, SLIRP, SMOC1, SNAPC1, SNW1, SNX6, SOCS4, SOS2, SPATA7, SPTB, SPTLC2, SPTSSA, SRP54, SRSF5, SSTR1, STON2, STRN3, STXBP6, STYX, SUPT16H, SUSD6, SYNDIG1L, SYNE2, SYNE3, SYNJ2BP, SYNJ2BP-COX16, SYT16, TBPL2, TC2N, TCL1A, TCL1B, TDP1, TDRD9, TECPR2, TEDC1, TEP1, TEX22, TGFB3, TGM1, THTPA, TIMM9, TINF2, TM9SF1, TMED10, TMED8, TMEM121, TMEM179, TMEM229B, TMEM253, TMEM260, TMEM63C, TMX1, TNFAIP2, TOGARAM1, TOMM20L, TOX4, TPPP2, TRAF3, TRAPPC6B, TRIM9, TRIP11, TRMT5, TRMT61A, TSHR, TSSK4, TTC5, TTC7B, TTC8, TTC9, TTLL5, TXNDC16, UBR7, UNC79, VASH1, VCPKMT, VIPAS39, VRK1, VRTN, VSX2, VTI1B, WARS1, WDHD1, WDR20, WDR25, WDR89, XRCC3, YLPM1, YY1, ZBTB1, ZBTB25, ZBTB42, ZC2HC1C, ZC3H14, ZDHHC22, ZFHX2, ZFP36L1, ZFYVE1, ZFYVE21, ZFYVE26, ZNF219, ZNF410, ZNF839

Column: crt-2021-854_S11_Table.xlsx-S11_Table-Unnamed_29
Caption: focal regions involved previously reported, as well as some novel, genes altered in BC (S8–**S11 Table**)
Genes (188): AADAT, ABCE1, ABHD18, ACSL1, ADAM29, AGA, ANAPC10, ANKRD37, ANKRD50, ANXA10, ARFIP1, ARHGAP10, ASB5, ASIC5, C4orf33, C4orf46, C4orf51, CASP3, CBR4, CCDC110, CDKN2AIP, CENPU, CEP44, CFAP96, CFAP97, CLCN3, CLDN22, CLDN24, CLGN, CPE, CTSO, CYP4V2, DCHS2, DCLK2, DCTD, DDX60, DDX60L, DUX4, EDNRA, ELF2, ELMOD2, ENPP6, ETFDH, F11, FAM149A, FAT1, FAT4, FBXO8, FBXW7, FGA, FGB, FGG, FHDC1, FHIP1A, FNIP2, FREM3, FRG1, FRG2, FSTL5, GAB1, GALNT7, GALNTL6, GASK1B, GATB, GK3, GLRA3, GLRB, GPM6A, GRIA2, GUCY1A1, GUCY1B1, GYPA, GYPB, GYPE, HAND2, HELT, HHIP, HMGB2, HPF1, HPGD, HSPA4L, IL15, ING2, INPP4B, INTU, IRF2, JADE1, KLHL2, KLKB1, LARP1B, LRAT, LRBA, LRP2BP, LSM6, MAB21L2, MAML3, MAP9, MFAP3L, MFSD8, MGARP, MGST2, MMAA, MND1, MSMO1, MTNR1A, NAA15, NAF1, NDUFC1, NEIL3, NEK1, NOAZFP, NOCT, NPY1R, NPY2R, NPY5R, NR3C2, OTUD4, PABPC4L, PALLD, PCDH10, PCDH18, PDGFC, PDLIM3, PGRMC2, PLK4, PLRG1, POU4F2, PPID, PRIMPOL, PRMT9, PRSS48, RAB33B, RAPGEF2, RBM46, RNF150, RNF175, RPS3A, RWDD4, RXFP1, SAP30, SCLT1, SCOC, SCRG1, SETD7, SFRP2, SH3D19, SH3RF1, SLC10A7, SLC25A31, SLC25A4, SLC7A11, SMAD1, SMARCA5, SNX25, SORBS2, SPATA4, SPCS3, SPMIP2, SPOCK3, STOX2, TBC1D9, TDO2, TIGD4, TKTL2, TLL1, TLR2, TLR3, TMA16, TMEM131L, TMEM144, TMEM154, TMEM184C, TMEM192, TRAPPC11, TRIM2, TRIM60, TRIM61, TRIML1, TRIML2, TTC29, UCP1, UFSP2, USP38, VEGFC, WDR17, WWC2, ZFP42, ZNF827

Column: crt-2021-854_S11_Table.xlsx-S11_Table-Unnamed_31
Caption: focal regions involved previously reported, as well as some novel, genes altered in BC (S8–**S11 Table**)
Genes (25): ADAM28, ADAM7, ADAMDEC1, BIN3, C8orf58, CCAR2, CHMP7, EGR3, ENTPD4, LOXL2, NKX2-6, NKX3-1, PDLIM2, PEBP4, PPP3CC, R3HCC1, RHOBTB2, SLC25A37, SLC39A14, SORBS3, STC1, TNFRSF10A, TNFRSF10B, TNFRSF10C, TNFRSF10D

Column: crt-2021-854_S11_Table.xlsx-S11_Table-Unnamed_33
Caption: focal regions involved previously reported, as well as some novel, genes altered in BC (S8–**S11 Table**)
Genes (68): AASS, AHCYL2, ARF5, ASB15, ATP6V1F, CADPS2, CALU, CCDC136, CEP41, COPG2, CPA1, CPA2, CPA4, CPA5, CPED1, FAM3C, FEZF1, FLNC, FSCN3, GARIN1A, GARIN1B, GCC1, GPR37, GRM8, HILPDA, HYAL4, IMPDH1, ING3, IQUB, IRF5, KCND2, KCP, KLF14, KLHDC10, LEP, LMOD2, LRRC4, MEST, METTL2B, MKLN1, NDUFA5, NRF1, OPN1SW, PAX4, POT1, PRRT4, PTPRZ1, RBM28, RNF133, RNF148, SLC13A1, SMO, SND1, SPAM1, SSMEM1, STRIP2, TAS2R16, TMEM209, TMEM229A, TNPO3, TSGA13, TSPAN12, TSPAN33, UBE2H, WASL, WNT16, ZC3HC1, ZNF800

Column: crt-2021-854_S11_Table.xlsx-S11_Table-Unnamed_35
Caption: focal regions involved previously reported, as well as some novel, genes altered in BC (S8–**S11 Table**)
Genes (32): ATP5ME, CPLX1, CTBP1, DGKQ, FAM53A, FGFR3, FGFRL1, GAK, IDUA, LETM1, MAEA, MYL5, NELFA, NICOL1, NSD2, PCGF3, PDE6B, PIGG, RNF212, SLBP, SLC26A1, SLC49A3, SPON2, TACC3, TMEM129, TMEM175, UVSSA, ZNF141, ZNF595, ZNF718, ZNF721, ZNF732

Column: crt-2021-854_S11_Table.xlsx-S11_Table-Unnamed_38
Caption: focal regions involved previously reported, as well as some novel, genes altered in BC (S8–**S11 Table**)
Genes (64): ABHD16A, AGER, AGPAT1, AIF1, APOM, ATF6B, ATP6V1G2, BAG6, BTNL2, C2, C4A, C4B, C6orf47, CFB, CLIC1, CSNK2B, CYP21A2, DDAH2, DDX39B, DXO, EGFL8, EHMT2, FKBPL, GPANK1, GPSM3, HLA-DRA, HLA-DRB5, HSPA1A, HSPA1B, HSPA1L, LSM2, LST1, LTA, LTB, LY6G5B, LY6G5C, LY6G6C, LY6G6D, LY6G6F, MCCD1, MICA, MICB, MPIG6B, MSH5, NCR3, NELFE, NEU1, NFKBIL1, NOTCH4, PBX2, PPT2, PRRC2A, PRRT1, RNF5, SAPCD1, SKIC2, SLC44A4, TNF, TNXB, TSBP1, VARS1, VWA7, WHR1, ZBTB12

Column: crt-2021-854_S11_Table.xlsx-S11_Table-Unnamed_39
Caption: focal regions involved previously reported, as well as some novel, genes altered in BC (S8–**S11 Table**)
Genes (9): C3AR1, CLEC4C, DPPA3, FOXJ2, GDF3, NANOG, NANOGNB, SLC2A14, SLC2A3

Column: crt-2021-854_S11_Table.xlsx-S11_Table-Unnamed_40
Caption: focal regions involved previously reported, as well as some novel, genes altered in BC (S8–**S11 Table**)
Genes (7): EIF4B, KRT18, KRT4, KRT78, KRT79, KRT8, TNS2

Column: crt-2021-854_S11_Table.xlsx-S11_Table-Unnamed_42
Caption: focal regions involved previously reported, as well as some novel, genes altered in BC (S8–**S11 Table**)
Genes (27): ACO2, ADSL, CHADL, CSDC2, DESI1, DNAJB7, EP300, GRAP2, L3MBTL2, MCHR1, MRTFA, PHF5A, PMM1, POLR3H, RANGAP1, RBX1, SACK1F, SGSM3, SLC25A17, SNU13, ST13, TEF, TNRC6B, TOB2, XPNPEP3, XRCC6, ZC3H7B

Column: crt-2021-854_S11_Table.xlsx-S11_Table-Unnamed_43
Caption: focal regions involved previously reported, as well as some novel, genes altered in BC (S8–**S11 Table**)
Genes (194): ABHD14A, ABHD14A-ACY1, ABHD14B, ABHD6, ACOX2, ACTR8, ACY1, ADAMTS9, ALAS1, AMIGO3, AMT, APEH, APPL1, ARF4, ARHGEF3, ARL13B, ARL6IP5, ASB14, ATXN7, BAP1, BSN, C3orf18, C3orf38, C3orf49, C3orf62, CACNA1D, CACNA2D2, CACNA2D3, CADM2, CADPS, CAMKV, CCDC66, CCDC71, CDHR4, CEP15, CFAP20DC, CGGBP1, CHDH, CHMP2B, CISH, CNTN3, CYB561D2, DAG1, DCAF1, DCP1A, DENND6A, DHFR2, DNAH1, DNAH12, DNASE1L3, DOCK3, DUSP7, EBLN2, EIF4E3, EOGT, EPHA3, ERC2, FAM107A, FAM3D, FEZF2, FHIT, FLNB, FOXP1, FRG2C, FRMD4B, GBE1, GLT8D1, GLYCTK, GMPPB, GNAI2, GNAT1, GNL3, GPR27, GPR62, GPX1, GRM2, GXYLT2, HEMK1, HESX1, HTR1F, HYAL1, HYAL2, HYAL3, IFRD2, IHO1, IL17RB, IL17RD, INKA1, IP6K1, IQCF1, IQCF2, IQCF3, IQCF5, IQCF6, ITIH1, ITIH3, ITIH4, KBTBD8, KCTD6, KLHDC8B, LAMB2, LMOD3, LRIG1, LRTM1, LSMEM2, MAGI1, MANF, MAPKAPK3, MITF, MON1A, MST1, MST1R, MUSTN1, NEK4, NICN1, NISCH, NPRL2, NSUN3, NT5DC2, PARP3, PBRM1, PCBP4, PDE12, PDHB, PDZRN3, PHF7, POC1A, POU1F1, PPM1M, PPP4R2, PRICKLE2, PRKCD, PROK2, PROS1, PSMD6, PTPRG, PXK, RAD54L2, RASSF1, RBM15B, RBM5, RBM6, RFT1, RHOA, RNF123, ROBO1, ROBO2, RPL29, RPP14, RRP9, RYBP, SELENOK, SEMA3B, SEMA3F, SEMA3G, SFMBT1, SHQ1, SLC25A26, SLC38A3, SLMAP, SNTN, SPATA12, SPCS1, STAB1, STIMATE, STIMATE-MUSTN1, STX19, SUCLG2, SYNPR, TAFA1, TAFA4, TASOR, TCTA, TEX264, THOC7, TKT, TLR9, TMEM115, TMF1, TNNC1, TRAIP, TUSC2, TWF2, UBA3, UBA7, UQCC5, USP19, USP4, VGLL3, WDR82, WNT5A, ZMYND10, ZNF654, ZNF717

Column: crt-2021-854_S11_Table.xlsx-S11_Table-Unnamed_44
Caption: focal regions involved previously reported, as well as some novel, genes altered in BC (S8–**S11 Table**)
Genes (831): ABLIM3, ACOT12, ACSL6, ACTBL2, ADAM19, ADAMTS12, ADAMTS16, ADAMTS19, ADAMTS2, ADAMTS6, ADCY2, ADGRV1, ADRA1B, ADRB2, AFAP1L1, AFF4, AGGF1, AGXT2, AHRR, ALDH7A1, AMACR, ANKH, ANKHD1, ANKHD1-EIF4EBP3, ANKRA2, ANKRD31, ANKRD33B, ANKRD34B, ANKRD55, ANXA2R, ANXA6, AP3B1, AP3S1, APBB3, APC, ARAP3, ARB2A, ARHGAP26, ARHGEF28, ARHGEF37, ARL10, ARL15, ARRDC3, ARSB, ARSI, ARSK, ATG10, ATG12, ATOX1, ATP10B, ATP6V0E1, ATPSCKMT, B4GALT7, BASP1, BDP1, BHMT, BHMT2, BNIP1, BOD1, BRD8, BRD9, BRIX1, BTF3, BTNL3, BTNL8, BTNL9, C1QTNF2, C1QTNF3, C5orf15, C5orf22, C5orf24, C5orf34, C5orf46, C5orf47, C5orf52, C5orf58, C5orf63, C6, C7, C9, CAMK2A, CAMK4, CAMLG, CANX, CAPSL, CARD6, CARTPT, CAST, CATSPER3, CBY3, CCDC112, CCDC125, CCDC127, CCDC152, CCDC69, CCL28, CCNB1, CCNG1, CCNH, CCNI2, CCNJL, CCNO, CCT5, CD14, CD180, CD74, CDC20B, CDC23, CDC25C, CDC42SE2, CDH10, CDH12, CDH18, CDH6, CDH9, CDHR2, CDK7, CDKL3, CDO1, CDX1, CENPH, CENPK, CEP120, CEP72, CERT1, CETN3, CFAP90, CHD1, CHSY3, CKMT2, CLINT1, CLK4, CLPTM1L, CLTB, CMBL, CMYA5, CNOT6, CNOT8, COL23A1, COMMD10, COX7C, CPEB4, CPLANE1, CPLX2, CREBRF, CRHBP, CSF1R, CSF2, CSNK1A1, CSNK1G3, CTNNA1, CTNND2, CTXN3, CWC27, CXCL14, CXXC5, CYFIP2, CYSTM1, DAB2, DAP, DBN1, DCANP1, DCP2, DCTN4, DDX4, DDX41, DDX46, DELE1, DEPDC1B, DHFR, DHX29, DIAPH1, DIMT1, DMGDH, DMXL1, DNAH5, DNAJC18, DNAJC21, DND1, DOCK2, DOK3, DPYSL3, DRD1, DROSHA, DTWD2, DUSP1, EBF1, ECSCR, EDIL3, EFCAB9, EFNA5, EGFLAM, EGR1, EIF4E1B, EIF4EBP3, ELL2, ELOVL7, EMB, ENC1, EPB41L4A, ERAP1, ERAP2, ERBIN, ERCC8, ERGIC1, ESM1, ETF1, EXOC3, F12, F2R, F2RL1, F2RL2, FABP6, FAF2, FAM114A2, FAM13B, FAM151B, FAM153A, FAM169A, FAM170A, FAM174A, FAM193B, FAM53C, FAM81B, FASTKD3, FAT2, FAXDC2, FBLL1, FBN2, FBXL17, FBXL7, FBXO38, FBXO4, FBXW11, FCHO2, FCHSD1, FEM1C, FER, FGF1, FGF10, FGF18, FGFR4, FLT4, FNDC9, FNIP1, FOXD1, FOXI1, FST, FSTL4, FTMT, FYB1, G3BP1, GABRA1, GABRA6, GABRB2, GABRG2, GABRP, GALNT10, GAPT, GARIN3, GCNT4, GDF9, GDNF, GEMIN5, GFM2, GFPT2, GFRA3, GHR, GIN1, GLRA1, GLRX, GM2A, GMCL2, GNPDA1, GOLPH3, GPBP1, GPR150, GPR151, GPRIN1, GPX3, GPX8, GRAMD2B, GRIA1, GRK6, GRM6, GRPEL2, GRXCR2, GTF2H2, GTF2H2C, GTF2H2C_2, GZMA, GZMK, HAND1, HAPLN1, HARS1, HARS2, HAVCR1, HAVCR2, HBEGF, HCN1, HDAC3, HEXB, HIGD2A, HINT1, HK3, HMGCR, HMGCS1, HMGXB3, HMHB1, HMMR, HNRNPA0, HNRNPAB, HNRNPH1, HOMER1, HRH2, HSD17B4, HSPA4, HSPA9, HSPB3, HTR1A, HTR4, ICE1, IGIP, IK, IL12B, IL13, IL17B, IL3, IL31RA, IL4, IL5, IL6ST, IL7R, IL9, INSYN2B, IPO11, IQGAP2, IRF1, IRGM, IRX1, IRX2, IRX4, ISL1, ISOC1, ITGA1, ITGA2, ITK, JADE2, JAKMIP2, JMY, KCNIP1, KCNMB1, KCNN2, KCTD16, KDM3B, KGD4, KIAA0825, KIAA1191, KIF20A, KIF2A, KIF3A, KIF4B, KLHL3, LARP1, LARS1, LCP2, LEAP2, LECT2, LHFPL2, LIFR, LIX1, LMAN2, LMBRD2, LMNB1, LNPEP, LOX, LPCAT1, LRRC14B, LRRC70, LRRTM2, LSM11, LTC4S, LVRN, LYRM7, LYSMD3, MACIR, MACROH2A1, MAML1, MAN2A1, MAP1B, MAP3K1, MAPK9, MARVELD2, MAST4, MAT2B, MATR3, MBLAC2, MCC, MCCC2, MCIDAS, MCTP1, MED10, MED7, MEF2C, MEGF10, MFAP3, MGAT1, MGAT4B, MIER3, MOCS2, MRNIP, MROH2B, MRPL22, MRPL36, MRPS27, MRPS30, MSH3, MSX2, MTMR12, MTREX, MTRR, MTX3, MXD3, MYO10, MYOT, MYOZ3, MZB1, N4BP3, NADK2, NAIP, NDFIP1, NDST1, NDUFA2, NDUFAF2, NDUFS4, NDUFS6, NEURL1B, NEUROG1, NHP2, NIM1K, NIPAL4, NIPBL, NKD2, NKX2-5, NLN, NME5, NMUR2, NNT, NOP16, NPM1, NPR3, NR2F1, NR3C1, NREP, NRG2, NSA2, NSD1, NSG2, NSUN2, NUDCD2, NUDT12, NUP155, OCLN, OR2V2, OR2Y1, OR4F16, OR4F29, OR4F3, OSMR, OTP, OTULIN, OTULINL, OXCT1, P4HA2, PAIP1, PAIP2, PAM, PANK3, PARP8, PCBD2, PCDH1, PCDH12, PCDHA1, PCDHA10, PCDHA11, PCDHA12, PCDHA13, PCDHA2, PCDHA3, PCDHA4, PCDHA5, PCDHA6, PCDHA7, PCDHA8, PCDHA9, PCDHAC1, PCDHAC2, PCDHB1, PCDHB10, PCDHB11, PCDHB12, PCDHB13, PCDHB14, PCDHB15, PCDHB16, PCDHB2, PCDHB3, PCDHB4, PCDHB5, PCDHB6, PCDHB7, PCDHB8, PCDHB9, PCDHGA1, PCDHGA10, PCDHGA11, PCDHGA12, PCDHGA2, PCDHGA3, PCDHGA4, PCDHGA5, PCDHGA6, PCDHGA7, PCDHGA8, PCDHGA9, PCDHGB1, PCDHGB2, PCDHGB3, PCDHGB4, PCDHGB5, PCDHGB6, PCDHGB7, PCDHGC3, PCDHGC4, PCDHGC5, PCSK1, PCYOX1L, PDCD6, PDE4D, PDE6A, PDE8B, PDGFRB, PDLIM4, PDLIM7, PDZD2, PELO, PFDN1, PFN3, PGGT1B, PHAX, PHYKPL, PIK3R1, PITX1, PJA2, PKD2L2, PLAC8L1, PLCXD3, PLEKHG4B, PLK2, PLPP1, POC5, POLK, POLR3G, POU4F3, POU5F2, PPARGC1B, PPIC, PPIP5K2, PPP1R2B, PPP2CA, PPP2R2B, PPWD1, PRDM6, PRDM9, PRELID1, PRELID2, PRKAA1, PRLR, PROB1, PROP1, PRR16, PRR7, PRRC1, PSD2, PTCD2, PTGER4, PTTG1, PURA, PWWP2A, RAB24, RAB3C, RACK1, RAD1, RAD17, RAD50, RAI14, RANBP17, RANBP3L, RAPGEF6, RARS1, RASA1, RASGEF1C, RASGRF2, RBM22, RBM27, REEP2, REEP5, RELL2, RETREG1, RFESD, RGMB, RGS14, RGS7BP, RHOBTB3, RICTOR, RIMOC1, RIOK2, RMND5B, RNF130, RNF14, RNF145, RNF180, RNF44, ROPN1L, RPL26L1, RPL37, RPS14, RPS23, RUFY1, RXFP3, S100Z, SAP30L, SAR1B, SCAMP1, SCGB3A1, SCGB3A2, SDHA, SEC24A, SELENOP, SEMA5A, SEMA6A, SERF1A, SERF1B, SERINC5, SETD9, SFXN1, SGCD, SGTB, SH3PXD2B, SH3RF2, SH3TC2, SHISAL2B, SHROOM1, SIL1, SIMC1, SKIC3, SKP1, SKP2, SLC12A2, SLC12A7, SLC1A3, SLC22A4, SLC22A5, SLC23A1, SLC25A2, SLC25A46, SLC25A48, SLC26A2, SLC27A6, SLC30A5, SLC34A1, SLC35A4, SLC36A1, SLC36A2, SLC36A3, SLC38A9, SLC45A2, SLC4A9, SLC6A18, SLC6A19, SLC6A3, SLC6A7, SLC9A3, SLCO4C1, SLCO6A1, SLF1, SLIT3, SLU7, SMAD5, SMIM15, SMIM3, SMN1, SMN2, SNCAIP, SNCB, SNX18, SNX2, SNX24, SOWAHA, SOX30, SPARC, SPATA24, SPATA9, SPDL1, SPEF2, SPINK1, SPINK13, SPINK14, SPINK5, SPINK6, SPINK7, SPINK9, SPMIP10, SPOCK1, SPRY4, SPZ1, SQSTM1, SRA1, SRD5A1, SREK1, SREK1IP1, SRFBP1, SRP19, SSBP2, ST8SIA4, STARD4, STC2, STING1, STK10, STK32A, SUB1, SV2C, SYNPO, TAF7, TAF9, TARS1, TAS2R1, TBC1D9B, TBCA, TCERG1, TCF7, TCOF1, TENM2, TENT2, TENT4A, TERT, TGFBI, THBS4, THG1L, THOC3, TICAM2, TIFAB, TIGD6, TIMD4, TLX3, TMCO6, TMED7, TMED7-TICAM2, TMED9, TMEM161B, TMEM167A, TMEM171, TMEM174, TMEM232, TMEM267, TNFAIP8, TNIP1, TNPO1, TPPP, TRAPPC13, TRIM23, TRIM36, TRIM41, TRIM52, TRIM7, TRIO, TRIP13, TRPC7, TSLP, TSPAN17, TSSK1B, TTC1, TTC23L, TTC33, TXNDC15, UBE2B, UBE2D2, UBE2QL1, UBLCP1, UBTD2, UGT3A1, UGT3A2, UIMC1, UNC5A, UQCRQ, UTP15, VCAN, VDAC1, WDR36, WDR41, WDR55, WDR70, WNT8A, WWC1, XRCC4, XTBD1, YIPF5, YTHDC2, ZBED3, ZBED8, ZBTB35, ZCCHC10, ZCCHC9, ZDHHC11, ZFP2, ZFP62, ZFR, ZFYVE16, ZMAT2, ZNF300, ZNF346, ZNF354A, ZNF354B, ZNF354C, ZNF366, ZNF454, ZNF474, ZNF608, ZNF622, ZNF879, ZSWIM6
